Paper: PMC11889218
Source: Rummagene, which extracts columns of genes from supplementary tables. Genes are given as human symbols even where the study used another organism, and not in the table's order.

Column: 41467_2025_57633_MOESM6_ESM.xlsx-Fig_S30-gene_name
Genes (9): DPM2, ALG3, CHST8, MGAT5B, ST8SIA3, B4GALNT2, MGAT4B, B4GALT3, ST8SIA2
